Paper: PMC5964117
Gene lists read by software from the paper's tables and supplementary files (Rummagene). Names were converted to human gene symbols, whatever the organism studied; row order is not kept.

Column: 41419_2018_671_MOESM1_ESM.docx-2-Gene_symbol; 41419_2018_671_MOESM1_ESM.docx-2-ENSG
Caption: 82 being downregulated in KS compared to CMC (Fig. 1b, c, and Supplementary Tables **S1**)  Supplementary Tables
Genes (11): OR6B1, FAM9A, FBXO43, CFAP299, XKR4, PCDH15, FUT9, ITLN1, P4HA2, FOSB, DLK1

Column: 41419_2018_671_MOESM1_ESM.docx-4-Gene_symbol; 41419_2018_671_MOESM1_ESM.docx-4-ENSG
Caption: 82 being downregulated in KS compared to CMC (Fig. 1b, c, and Supplementary Tables **S1**)  Supplementary Tables
Genes (31): ZDHHC18, AGPAT3, HARS1, BEX2, DRAM1, LRP11, ALPL, MTF2, DECR1, GOLGA1, TRMT5, PKD1L2, ST14, RNPEPL1, HSD17B12, MRPS22, GPRASP1, CEP135, GAB3, ZNF800, SIRT3, FBXL18, ENDOV, KIF26B, SCN2B, JAK3, CDC20, USP20, YTHDF3, MR1, EFS

Column: 41419_2018_671_MOESM1_ESM.docx-5-Gene_symbol; 41419_2018_671_MOESM1_ESM.docx-5-ENSG
Caption: 82 being downregulated in KS compared to CMC (Fig. 1b, c, and Supplementary Tables **S1**)  Supplementary Tables
Genes (130): CSTF3, SHFL, SESTD1, DHX29, CLCN6, SLC5A1, NUMB, METTL16, XIRP2, NENF, USH1C, DDX52, SORT1, OCRL, FAM117A, CHD5, SEPTIN10, MYO3B, EIPR1, ZNF317, CDR2, ETF1, KLHL3, ZNF134, SASH1, TUBGCP6, TUB, SLC20A2, PURB, ALOX5AP, BMP2K, FAM76B, NSG1, MGAT4C, GAPDH, MOB1A, SLTM, KCMF1, TNFRSF19, TACR1, THAP9, ULK2, KMT5B, NGLY1, CLASP1, TOMM70, LCLAT1, UBE2A, PDCD6IP, TANGO2, SYTL2, FERMT1, LRGUK, RRP1B, LCA5L, RNF13, AKAP9, E2F7, ATRNL1, QTMAN, C5, CHEK2, MYO1B, MEF2C, KBTBD8, BICRAL, DPY19L4, PPP2R2B, PRKG1, PSME4, SMOC1, GCFC2, LRRC9, CARD14, GANC, LTA4H, COPB1, PSMG4, SCART1, RABAC1, CKAP2, SNAP47, SP3, TRIP11, DEPDC5, ATAD2B, NAB1, FGD4, SUSD6, DPYD, ULK1, YWHAE, BRCC3, RPL13, UBE3C, MCF2, SEMA3C, DCLRE1C, H1-0, NUDT21, COBLL1, GABRB2, ATP10A, TAPT1, JADE2, PIWIL2, STARD7, ATP8A1, SYT12, ABR, THADA, VPS29, ARHGAP42, HOOK3, RBBP8, NCOA4, TRAPPC13, GLI1, DNTTIP2, RPS6KA6, FAM168B, TAFA2, EIF2B5, SHQ1, SERINC3, ANGEL1, NAMPT, NUP50, PHLPP2, PKP4
